Paper: PMC11825159
Gene lists read by software from the paper's tables and supplementary files (Rummagene). Names were converted to human gene symbols, whatever the organism studied; row order is not kept.

Column: supplementary_table_1.xlsx-Annotation_Combine-Unnamed_2
Genes (1265): ATP5F1D, RAB6A, PRSS8, RPS14, PGRMC1, WARS1, DNAJB1, CSTB, IVD, RAB5B, PGD, GANAB, SRM, GSTM3, KNG1, THOP1, FBN1, LANCL2, HSD17B10, MST1, TMBIM1, GNA12, PF4, SLC14A1, SEC24C, PRDX1, C4B_2, GP1BB, NAMPT, SERPINA6, FSCN1, SERPINA10, GLUL, PRDX3, GNAI2, ATG3, CCS, COPS5, PRDX4, TTR, KRT14, CLTA, POSTN, ACO1, GBP2, SEC23A, EIF6, CTSB, C9, ASL, CFHR3, PSMD13, PRG2, MAOA, BCAP31, RNPEP, SERPINA5, PCBD1, RPL14, ISG20, TAGLN, VPS25, CYBRD1, SELENBP1, PSMB3, CPSF1, MB, RAB21, NUDCD2, GMPR, PSMD5, COL6A2, QDPR, CAMP, XRCC5, MYL12B, LIMCH1, USP9X, ARHGAP1, SPARC, EEF1D, ATP2B1, STAT1, FH, ECM1, SERPINC1, HAGH, QSOX1, SEC14L4, SND1, APOC3, SGTA, ALDOA, PLSCR4, TES, TUBG1, UGDH, HADHB, UROD, PDCD6, GMPPB, TCP1, PSMC5, ACSF2, ANXA2, APOA4, ATP5F1B, COASY, NUMA1, UGP2, GPLD1, CNDP1, ACTBL2, SRI, HSPA4, RPS25, P4HB, PPP1R18, SKP1, PLG, RPL26, C1R, ISG15, TBCB, EEF2, EFEMP1, CPOX, HSPE1, CCT6A, NUDT5, ITIH4, ST13, ITGA5, GBE1, AGO2, DPYSL2, MZB1, DNPH1, AHNAK, PARVB, VPS35, RAN, CEMIP2, RPS2, HBE1, CTSG, SOD2, MAT2A, C7, RPSA, CP, PRELP, THY1, MAT2B, H1-4, AZU1, ATP1A1, RGS10, OLA1, PRDX6, CFHR1, RPS23, PGAM2, COX5B, APOH, COL1A1, APOC1, SH3BGRL, GC, TFRC, RFESD, UBAC1, HPX, KRT6B, EHBP1L1, LHPP, ARPC4, C1QBP, AARS1, PTRHD1, NNMT, CAPG, CHMP4B, XPO1, CAP1, C9orf40, RNF123, COL6A1, PSMA1, HEBP2, DDB1, HNRNPA1, TSC22D4, SUPT6H, ADSL, BPNT1, DDI2, FKBP9, AHSA1, RUVBL1, RAB8A, RHAG, CANX, PSMA7, RPN1, TPM2, SMYD5, HNRNPA2B1, AZGP1, CYBA, SFTPB, DBN1, ORM1, CFI, S100A4, ITIH2, RAB19, ENOPH1, RPL5, ALDH3A2, APOA2, CSE1L, CALM1, VPS29, COPZ1, NIF3L1, RAB11A, VPS26A, REEP5, EPB41L2, AMBP, ABHD14B, KPRP, ARHGDIB, GNL1, FN1, TUFM, ACTA2, FGG, PPA2, F13A1, NPM1, AHCY, PPIA, HSP90AB1, SAA2, PLIN3, C5, POTEF, FMOD, VIM, LGALS3BP, FLNA, AP2S1, PRPS1, RAB10, EIF2S3, ANKRD13D, RHOT2, PTPN6, PLCB3, FCGBP, CLTC, RPL18, SAA4, ITIH1, KRT10, ARHGEF40, HINT1, FAM114A2, HGS, IGFALS, MPO, HNRNPAB, RAC2, LGALS1, PSMD9, SSB, ANXA6, CD14, ACTN4, MYL2, ADK, KRT17, CAPZA1, HLA-DRA, STX5, AP2M1, IGBP1, ACP2, PSMD4, RDX, ITM2B, CYFIP1, RPL8, DNAJC13, PGM2, MAP2K3, CLCN6, PSMA4, FABP4, UFC1, CAPN2, HLA-DRB1, EIF2S2, C3, U2AF2, LYPLA1, HBD, PSMA5, NDUFC1, PDLIM1, TGM2, SERPINF2, USP7, KRT5, ANXA4, ERP44, RPL7, RILP, CAPN1, RACK1, PSMD1, AOC3, RAD23A, LRG1, ARF3, CTNNB1, APOC2, PRPSAP2, BPGM, LYPLAL1, IQGAP1, AKR7A2, YWHAG, PEPD, FCER1G, MANF, RTN4RL2, STAT3, TUBA1B, NEDD8, ARPC3, IGLL5, RAD23B, SELENOP, POR, TXNRD1, PDIA4, FKBP1A, HSPA8, ITIH3, UBE2L3, PPIB, ILK, NAPRT, ENO2, SHBG, PCMT1, LRP1, SRSF3, CRYZ, TPD52, GSTP1, IMPA1, PSMG2, IMMT, DNAJC9, CYC1, PPP6R3, CFH, PCBP1, MYADM, GCLC, TINAGL1, FKBP3, PLTP, DIAPH1, CDC42, RAP1B, GLOD4, ACTB, SERPINB6, SRC, SETSIP, DTYMK, PRMT5, PSMB6, NSF, KRT2, SLC35C1, GCA, CTSZ, RPS19, LTF, LMNB2, S100A8, SEC22B, DCPH1, ADPRS, CALCA, SLC29A1, GAPDH, RPS15A, ANP32B, SLC2A1, ZYX, PIGR, PRKACA, ASAP1, ERP29, SLC25A4, GNB3, ELANE, MTMR14, UCHL3, CUL1, HSPH1, GOT2, LGALS3, RTN3, HPRT1, CAV1, BIN1, FETUB, VTN, OSBP2, PSMB1, SERPINA4, S100A13, STK25, SPTAN1, RPL23, H2BC11, TF, CAB39, HBB, DMTN, PSAP, MYL4, TPP1, KCMF1, RPL6, HSP90B1, GP1BA, XPO7, PLEK, DCD, HBA2, EML2, MTAP, SH3BGRL2, KRT16, PDIA6, BCHE, ENO1, RPL4, S100A6, ISLR, NPC2, RANBP1, CAD, LAMA5, SERPINA1, APOB, FLNB, YWHAE, COL4A1, IPO9, CFHR2, RPLP0, FBXO7, C1QC, KEL, AGRN, ICAM4, DLAT, CNP, TMED9, TXN, PSMC3, CCT7, DDX17, CSNK1A1, FLOT2, GSTT1, KAT2B, KRT7, F10, GSPT2, HDHD2, MTHFD1, B4GAT1, H2AZ1, APOF, PSMD6, ELOC, MYH9, FGL1, ACTN1, DEFA1B, SPTA1, CRISP3, MME, PITHD1, RPL13A, DCPS, EEF1G, PDXP, TNPO1, HNRNPD, FTL, HSPA5, CSRP1, PPIC, BOLA2B, KHSRP, CHMP4A, CA1, COL4A2, PRKDC, C8G, HP1BP3, AHSP, TFF3, NID2, CST6, CCT5, ARPC2, LSM7, ADIPOQ, SNRPB, PSMD14, DNM2, MNDA, EIF4E, CTSD, CPQ, PSMD3, YWHAQ, XRCC6, MPDU1, DBI, CAVIN2, AK1, LDHA, EEF1A1, TPI1, PABPC1, CKM, MYH14, SNCA, VWF, PIP4K2A, SCFD1, CTBP2, CAT, UBR4, ANXA1, HBQ1, C1RL, STOM, ANXA3, COPS4, PAFAH1B3, NPNT, HLA-B, RPS9, ATP6V1B2, SERPINB9, TIMP4, DENR, APOE, LANCL1, TMEM205, GSR, TUBB4B, CYRIB, PRKCSH, YKT6, ETF1, ERMAP, CRYAB, MSN, GSTZ1, LAMB1, GLRX3, PSMB2, HLA-A, F11R, APOA1, CALU, CPB2, CA3, BLVRA, COPG1, TANGO2, FAF1, IQGAP2, RPL27, C8A, LYN, ARF5, HEXA, INPPL1, STX7, CAV2, DDAH2, A2M, SLC25A3, HK3, PSME1, ARF4, RPS12, COPS7B, TPSB2, HNRNPA3, GLRX, PRDX5, NUDCD1, STIP1, ACAT2, CD5L, RAB5C, ESD, MT-CO2, SEC61B, ERAP2, ATP6V1A, GALE, GAPVD1, PLA2G7, IST1, EPB41, ARL3, C16orf89, PKLR, RPIA, SERPIND1, MTOR, HCLS1, SLC2A3, PSMC1, CARM1, DECR1, PPP6R1, S100A9, CD47, HSPG2, EIF2S1, NHLRC2, CNDP2, MYL9, COL6A3, PSMC6, COPS2, KRT9, LPA, MDH2, GOT1, BROX, IGF2, RPS7, RHCE, C6, FHIP2A, HSP90AA1, TUBB2B, APOD, DUSP23, CRP, HPS1, HDGF, NAP1L4, A1BG, NME1, ANK1, FABP5, TXNL1, PA2G4, AHCYL1, APCS, YWHAH, SERPINA7, ATP5F1A, ATRN, SERPINB1, PDHA1, ITGAM, RPL13, TMEM109, KBTBD13, ITGA2B, LZIC, HSPA9, CAPNS1, FREM2, LRP2, RAB15, C1QA, PZP, THSD7B, AKR1A1, EIF4A2, IPO7, VAMP1, SLC25A1, ARHGEF1, GLG1, RAP1A, NUTF2, ACTR2, NME2, ORM2, CMPK1, MYO18A, WDR91, HSPA1A, IGFBP2, OPTN, IDH2, SNRPD2, GPS1, SEC23B, DHX9, CALR, ATP6V1G1, AFM, TPM1, GAA, PSMD12, NAE1, PSMA3, GALM, BID, VCL, DNPEP, MVD, SPCS2, CS, CCT2, H2BC12, EIF5A, HBG2, HPR, CLEC3B, EIF3F, F2, CEP192, TPM4, TMED10, KRT18, ARCN1, S100A12, RPL23A, PAFAH1B1, SEMA7A, PTPN11, GIGYF2, PSMB5, C2, PGLYRP2, CALD1, OXSR1, EPRS1, TUBA4A, C8B, USP5, TPD52L2, EPX, MAPRE1, RIC8A, BLVRB, RAB1B, HUWE1, DERA, SNX6, VPS4B, C4BPB, FN3KRP, JCHAIN, F9, MIF, CKAP4, UBE2N, PKM, FARSB, ALB, AKR1B15, MVP, TKFC, WBP2, CYB5A, ADARB1, RALA, AP2A1, PUF60, ACYP1, CCT4, RAC3, PROS1, HSPA2, DSP, PEBP1, VASP, VDAC1, PSME2, RPL36, CUL4A, LXN, RHOC, CYB5B, PGAM1, RPS13, HSPB1, AP2A2, PLS3, IGLL1, PLD3, PSMB10, CLU, AHSG, CCT8, FAHD2A, SACM1L, PGM1, MYH2, MYDGF, IDH1, SH3GLB2, DPP3, CETP, PSMD11, GPX1, AP2B1, C4A, NAPA, LGMN, MDH1, TBCEL, SPTBN1, ADISSP, TXNDC5, TTLL12, NSFL1C, CCAR2, OAF, CPN1, TSNAX, CUL3, F11, PFAS, HNRNPL, NPEPPS, VTA1, RAP2B, MACROH2A1, BLMH, CZIB, PPP5C, HARS1, PSMC2, HADHA, THBS1, CD55, AKAP9, CFL1, GNPDA1, ITGB3, CORO7, RAB14, PFN1, SAR1A, SPP2, DYNC1H1, EHD1, MYH10, PGP, OTUB1, RALGAPA2, TPM3, PAICS, ATIC, HSD17B4, PDIA3, GFUS, COPA, IPO5, KRT1, ARPC1B, CA2, YWHAB, CYB5R3, DDX1, ASMTL, TPP2, TGFBI, PSMB4, S100A16, GSTO1, SLC4A1, LMAN2, CPN2, HBZ, CPNE1, DDX39A, APOL1, CTNNA1, TMOD1, SORD, PGM2L1, RPEL1, BTD, MFGE8, CFHR5, EFHD2, SPTB, UQCR10, SYNGR2, PCYT2, COTL1, EPB42, SOD3, FASN, DDT, SPTBN4, COX6A1, SOD1, H1-0, HSPA6, FKBP4, METAP2, HMBS, LSM3, CLIC1, ASAH1, GNG5B, CDC37, VDAC3, C1QB, GPX3, H1-5, PCYOX1, ITGB1, GDI1, EIF4A1, ACO2, CORO1A, PSMD2, MPP1, ILF2, PSMD7, PPCS, RUVBL2, HRG, DCTN1, GZMM, BGN, NANS, PFKM, HP, EIF5, GPX4, DPYSL3, RPS20, TALDO1, HLA-DRB5, STAMBP, PGK1, APMAP, LYZ, HBG1, PHB1, PSMB7, HK1, ACP1, HNRNPU, SLC25A5, LAMC1, MAPK3, KPNB1, CTSC, B4GALT1, DLD, PPP2R1A, KRT19, CD59, PLEC, OR4A47, STT3A, GSS, APEH, WDR1, KRT6A, IL18, YWHAZ, PLP2, LMNA, F5, BSG, HNRNPH1, SARS1, H3C12, PNP, SAMHD1, MGST1, S100A11, ATP6V1H, COPS6, MMP9, FN3K, CFD, ETFB, PTGES3, TBC1D24, TPO, CORO1C, NAA25, SERPING1, MTPN, TXNDC11, CDK2, PSMA6, UBE2O, PEA15, HSPB6, ACTR1A, TG, G6PD, AMY2A, ALDH1A1, CST3, PITPNB, DYNLL1, ABCB9, DHRS11, TKT, NUCLEOLIN, NOC3L, ARG1, DBNL, PAFAH1B2, ADH5, APRT, F12, CAST, CNRIP1, NAGK, CAND1, COL3A1, GMFG, CDK5RAP2, IARS2, KLKB1, COL14A1, PSMB8, MYL3, NDUFB10, PARK7, RPS5, ANG, RRBP1, TMT1A, FUBP1, PAK2, CMBL, CPPED1, RPL10A, DNAJB2, HEBP1, FDPS, RBP4, CNBP, CCT6B, AGT, FTH1, WDFY1, CLC, FAH, PEF1, PRTN3, PML, CNN3, RPS18, HNRNPK, SEPTIN7, MAP2K2, CBR1, LDHB, PFDN6, TMPO, ANXA7, GDI2, RPL12, TYMP, ADH1B, APOL2, GART, H2AC8, YARS1, CUL2, RPS4X, ADD1, TUBB, CRLF3, SH3BGRL3, COPB1, CD44, SERPINH1, FHL1, YOD1, RPL17, USP14, MPST, PPME1, RPS3A, RHD, B2M, ABCF1, DYNC1I2, GUK1, ATP5F1C, ACTR3, GPI, TLN1, COPB2, TRIM58, CYBB, PIN1, GGCT, ANXA5, TAGLN2, ALDH9A1, FERMT3, LASP1, COMP, PON1, UBA1, PSMD10, CRABP1, UBE2V1, FLOT1, COPS3, ALAD, HABP2, INHBC, MFAP2, EIF2B1, USP15, HFE, LAP3, BCAM, CORO1B, PSMF1, MMRN1, SRXN1, DCTN5, AIF1, EPS15L1, CSNK2B, VCP, SLC43A3, SLC12A1, DCTN2, RNH1, PSMD8, RPS6KA3, HSPD1, FGB, ILF3, DCXR, RPL18A, RPL35, H4C16, CAPZB, PYCR3, HPSE, KRT8, PGLS, LSM1, ATP6V1C1, HRNR, ATL3, COL1A2, GET3, UBB, APOC4, FGA, EIF4B, GLO1, LTA4H, RPL3, RASSF5, PPP2CB, SYNCRIP, GSN, XPNPEP1, CCT3, RAB7A, H2AC21, NUDT2, DCN, ACLY, MYL6, ARPC5L, PPP1R7, GMPR2, ELOB, LUM, PCOLCE, SERPINA3, ENO3, PHPT1, FCN3, ALDH16A1, LPCAT2, SERPINF1, PRDX2, PFKL, LCAT, ACSL4, RNASE3, TK2, LCP1, DARS1, CFB, C1S, PDXK, RAB8B, PRG4, PKHD1L1, GCLM, ADD2, APOM, MBL2, SAA1, PDCD6IP, RTN4, MYO1C, MYL1, TSN, ITGB2, LRPPRC, ERO1A, SEPTIN2, CARHSP1, SNX1, NRAS, TNRC6C, ARHGDIA, C4BPA, RPS3, SDHA, MOB1B, ACADVL, PSMC4, GFPT1, AGTRAP, FBLN1, PTPA, RAB35, TBCA, RAB2A, RPS16, PURA

Column: supplementary_table_2.xlsx-TSvsTN-Supplementary_Table_2_Differentially_expressed_proteins_in_SAT_patients
Genes (54): CORO7, ACTR3, DDX17, CCT6B, APOA1, THBS1, HLA-DRB1, EFHD2, SNX6, ARPC5L, CLIC1, PSMB10, ACTB, IDH2, ACTR2, ERAP2, ARPC4, HCLS1, PF4, ACTA2, AHSG, SRC, CYBB, NNMT, RPS6KA3, INPPL1, FAH, CYRIB, FTL, TAGLN2, F13A1, CORO1C, MAPK3, RAB8B, MOB1B, MVP, MPDU1, ETF1, LCP1, ACTBL2, APOC1, AHSA1, TBCB, ABCB9, AIF1, TYMP, LTF, TAGLN, PFN1, CORO1A, APOA4, AGTRAP, LAP3, ARPC2
